Paper: PMC11755174 (part 1 of 2)
Source: Rummagene, which extracts columns of genes from supplementary tables. Genes are given as human symbols even where the study used another organism, and not in the table's order.

Column: ao4c06708_si_001.xlsx-S1-Unnamed_1
Genes (799): ROCK1, MMP13, PLIN2, CSF2, MMP1, GTF2H4, HIVEP2, PUM1, RIPK2, COL16A1, SLC4A7, MARK3, SETDB1, NCAM1, TNFSF9, DHODH, CTSL, BZW1, GABPA, FOXK2, CEBPB, WWOX, ACTB, TAF10, BTK, NR3C1, HSF1, EFNB1, KLF5, TAGLN, EPB41L2, INPP5A, SMAD4, MAP1LC3B, UBC, MT1G, INHBB, RAD23B, H2AC6, AIFM1, S100A5, MARK2, CDKN2D, ANTXR1, RPL10A, NME2, ADAMTS1, POLR2B, COX7A2, SSTR4, STK3, MMP14, COG5, ACTR3, AP3B1, BUB1B, PITPNA, HSPA2, PHB2, DSC2, HSD11B2, QTMAN, GAL, WDR7, IFI16, HTR6, TGFB2, RER1, SPTLC2, VIPR2, IL7, MITF, MAPK6, NXF1, CCNI, GNAT2, CXCL5, UBE2V1, GPR143, TLE1, ETS2, CIART, SCFD2, SELENOW, FGFR2, TXNIP, CCNL1, CCL7, PMEL, VEGFC, COL1A2, UTS2, PRODH, PPARG, VRK2, DEFB4A, SERPINE1, NFKB1, RPL6, ARB2A, IL13, ITGA7, COL1A1, SRI, IL1RAP, KRT2, MAPK8, PCDH12, GBP2, TGFB3, TP53I3, RSU1, RRS1, HNRNPM, WNT1, TACSTD2, HOXD3, DAZAP2, GPX4, E4F1, RPS23, PLP2, ULK4, AEBP1, IL2, FNDC3B, ITGB7, DTD1, PSMA6, DDX18, OGDH, FDXR, CLK3, BMP2, CEMIP, HSPB1, GSTP1, CAPN3, SH3PXD2B, CRY2, IL1B, ELOB, MC1R, TAP1, AQP1, AICDA, DOT1L, SCMH1, PARD3, TET1, ATF4, KIT, TMEM117, COL12A1, IFI6, TRPV1, CCR5, MDM2, SUCLG2, PLCL1, CCL3, ARTN, RPSA, CLIP1, ATF1, DNMT1, CDKN2A, ARF5, MMP11, MYO5B, ENDOG, ERCC5, TSC22D1, NQO1, DBI, OR10A4, KRT72, NR4A1, RRM2B, ATXN2, TP53BP1, CCR6, DAPK1, CAPZA1, DPM1, H2BC21, POLH, PTOV1, MCOLN3, STK39, COL8A1, BCAS3, CYP3A7, PIGC, LRBA, PDGFA, OR51B5, BMERB1, PRDX3, GADD45A, CXCL3, KRT13, RFTN1, CDC34, GUCY2D, DVL1, TTC39B, TUG1, RAPGEF6, CASK, RPL21, CXCR2, RIPK1, COL4A1, BMP3, TOB1, MRPL49, FOSB, TMEM88, NNT, CELF1, GBP1, HSPH1, GDNF, SMAD2, FBN1, CDKN1A, LCE1F, LIF, PHLDA2, RELA, COX7B, ERCC1, NDRG1, MMP2, CHUK, MLANA, ELOA, RAB27A, CAB39, CRCP, KRT14, SMOX, CASP4, FGF7, MYO1E, ARPC1B, FARP1, TGFB1, PKN2, TFEC, ADK, CCDC85B, CCL5, CELF2, KRT1, ISG15, COX8A, MMP17, RGS3, DHCR24, COMMD10, CAMKMT, ATP2C1, ULK1, NFKB2, MNAT1, SOX4, FUBP1, CDC42EP3, SPARC, PRKCA, APCDD1, CASP10, HSPA1A, AQP3, RPLP0, ELP4, RARG, RARA, EVPL, SEC13, PICALM, PTPRF, KIF23, BTG2, ODC1, PGF, RSRP1, ACTC1, NOTCH4, DSG1, RFESD, CD99, ADCYAP1, AHR, TLR4, CTNNB1, EGFR, CAST, BDKRB1, PPP1R8, RPS9, DIRAS3, GPX3, ESPL1, ARHGAP31, COL3A1, CXCL2, ATG7, TNFRSF1A, ITPR2, SERPINB2, ASIP, EDN1, CTSK, CLOCK, MYH10, CDK5, TET3, CCL2, SEPTIN2, COX6C, SAMD9, RASGRP1, KLK7, LTBR, MAFF, SAT1, DYM, ACACA, CAPN7, IL20, UBE3A, CASP3, GPX8, TBC1D31, ACTR2, AMBP, STC2, ST3GAL4, TET2, LARS2, BCL2, COMMD1, CSNK1G2, CCNE1, CSTPP1, SNRPF, ABI2, EXOC4, SSTR3, GBE1, NUP188, ATP6AP1, PIR, ITGAE, LUC7L2, CRADD, CASP9, TLR3, IGF1, PLAT, CCL20, COX4I1, IVL, FAS, NFE2L2, SOD1, BUB1, IL4, ATF3, ADIPOQ, KCNC4, ISCU, ADORA3, CES1, PLK1, WTAP, WNT5A, IL12B, KIF4A, FKBP5, KLF12, FBXL7, CTBP2, NME1, EXOSC10, CAMK2D, PWP1, HAT1, ASNS, DDIT3, ICAM1, VEGFB, GMFB, EIF4H, MYO1D, GTF2F2, RNF4, FTO, SIRT1, GRN, HGF, RBBP8, SERTAD1, SMO, MPZ, DNMT3B, SCD, ELK3, SERPINB10, CCNC, CASP6, ZFP36, TANK, RPS20, FBXL17, PIGH, IL6, H2AC18, S100A4, MX1, FAM135A, TYRP1, MT-CO2, COX5B, ESD, SERPINH1, EDNRB, DIS3L2, MMP9, GEMIN2, ITGB3, IL10, CSF2RA, SPINK6, TRIAP1, TRIP6, ACVR1, KANK1, PLK2, KRT71, DEFB103A, SAMD9L, HSD11B1, COL5A1, EDN2, RARB, PSMA3, TNF, BAX, CCR2, SERPINB8, LARGE1, ATG10, KRT10, VTN, CDC20, SND1, CDH1, ITGA1, CTSH, XBP1, CCT8, RRN3, DNMT3A, PARP16, XRCC1, CACNA1D, ELN, KRT17, ACVR1C, NKX3-2, ATG3, NAMPT, MANF, NGF, TNFSF10, EFNA3, FOS, TRAF3, CREB3, PSMC2, NOP14, IFI27, H2AX, TSC22D3, FTH1, SOS1, PMPCA, CPS1, TNFRSF10A, ABCE1, S100A7, CDKAL1, COL13A1, NOS2, PHKB, GPHN, CGB5, OAS1, SORT1, VAV2, POLR2L, CXCL8, JUN, DNAJB1, COL7A1, SLC7A11, DDX10, FAF1, GSTK1, PTGS1, ATP5MC3, CRY1, ACOT7, ZNF263, STX8, RAC1, KITLG, SLC30A9, SCAF8, DSP, COL11A1, NFATC3, SP3, NNAT, MKNK1, PAQR6, CENPF, SBF2, AKR1C2, SERPINB13, TOMM20, ADM, NGFR, GMDS, XPC, FSTL3, ALOX15B, RRAD, TBC1D9, ITPKA, GBP6, RXRA, HNRNPLL, CEBPD, MX2, IFI30, PPP2R3A, TNC, SAMD4A, CPM, PRSS3, NOL7, IFNA21, H2AZ1, TRAPPC9, MMP3, PSEN2, IL15, CTNNBL1, EGR3, ERC1, TBL1X, HSPA1B, USP10, ID4, CD164, RGS2, SOX10, HSPA6, ATP6V1C1, ANXA2, ICOSLG, ACAN, TYR, SERGEF, ITSN1, ADGRE1, GJA5, ECHS1, PRMT5, PPIB, BBS9, GABPB2, CCNB1, TIMP1, NTRK1, FOXO1, DNAJC1, ATG9A, MRE11, PNLIPRP3, ZNF532, MARCKS, COL15A1, ARHGDIA, BABAM2, ACAA2, TXN, IL12A, DOCK1, OAS2, CLP1, UTRN, HSPA5, TRIM9, MCL1, PIK3C3, MAP3K14, FARS2, SFI1, MORF4L2, SPG7, AARS1, SAP18, HNRNPA2B1, NPIPB3, DYNLL1, ITGB5, TAOK3, RNASE7, CRHR2, CDC37, ANO4, RAB11A, GBP5, KRT19, TNS1, RPL27A, CDH8, CYCS, COXFA4, FAM110B, RPS4Y1, VEGFA, HIF1A, CNTN1, IFIT2, TIMP3, MMP7, NINJ1, DCT, AQP9, KDM7A, ITGA2B, XYLT1, XRCC4, GAST, THBS1, TGM1, GPX1, E2F5, TNFRSF10C, CRTAC1, SOD2, NFX1, SAP30, CAT, CAP1, CCDC86, GADD45B, EEF1D, ALDH1A2, CD163, CYP4F8, RIGI, SMAD3, COX6A1, TRAIP, SEM1, GPRC5A, GJA1, CLEC2A, RPS25, LSS, ARL15, PUM3, NUPR1, KRT6B, MEGF9, HMOX1, TNFAIP3, DDX23, CDK1, TXNRD1, NUDT16, IFIT3, BRD2, TCP1, OR10A5, MMP8, TTC28, IER3, NUBPL, PCNA, OSR2, COL6A3, TP53, NBAS, KIF20A, CDK4, SLC39A14, PSMA4, ANO10, GPER1, SRSF3, GTF2H1, SEPTIN7, DCN, MAP1LC3A, HAS2, PTAFR, GEM, RFC2, PCYT1A, SLC35A5, RUBCN, LMNB1, JARID2, PTPN4, IGFBP6, MYLK3, FN1, SSTR5, H2BC5, BECN1, MSRA, PTGS2, RPS28, IL1A, SNX29, SMAD7, RNGTT, VPS13B, SMYD3, PDSS2, FLG, CYP24A1, HMGA2, IER2, TBC1D5, H2BC6, MAPK14, MYCBP, GDF15, HLCS, PEX7, GCLC, NCCRP1, BDNF, SPRR2E, SLC2A13, PMAIP1, ROBO1, SIPA1, LAMA2, TBCD, PRDX2, FASN, ARPC4, DENND1A, GPS2, TNR, EGR1, USP9X, OR2AK2, IFNG, CYTH1, IL11, LYN, CORT, APBB2, ABCB10, CASP1, CD9, RPS5, ATP6V0B, UGCG, PTK2, BMPR1A, LPP, MSN, IFIT1, PTTG1, IL1R1, FLT3, CXCL1, TJP1, ABCD3, HBEGF, RND3, IFNB1, PPFIBP2, COX5A, ATIC, DST

Column: ao4c06708_si_001.xlsx-S5-Unnamed_1
Genes (798): PUM3, FBXL17, RAB27A, ITGA1, FOSB, FOXO1, CAPN7, FOS, CAPZA1, BDNF, IL12B, KRT72, CELF1, CCDC85B, CRCP, CGB5, MT-CO2, CASP6, ADGRE1, PRSS3, RGS2, CRTAC1, ADORA3, PRKCA, PLAT, TGFB3, TBCD, TGFB1, IFIT1, HOXD3, COL4A1, ACTC1, CPM, TACSTD2, S100A5, AMBP, ELOB, SAP18, MYO5B, CYP24A1, CACNA1D, EXOSC10, GTF2H1, NFATC3, CEBPB, IL11, FARP1, SOX4, H2BC5, TTC39B, CLK3, CTSK, ITSN1, SERPINE1, PARD3, CCNC, HSPA5, PHB2, COXFA4, RND3, HAS2, CES1, MSRA, ALOX15B, CD164, RPSA, H2BC6, KLF5, TRAPPC9, RIPK2, MEGF9, ERCC1, PTK2, UTRN, MYLK3, MAPK8, VAV2, CHUK, COL15A1, MYO1E, AKR1C2, DNAJC1, TNC, PSEN2, ITGAE, BCAS3, DAZAP2, MCL1, GAST, LARS2, GPHN, RAPGEF6, RNGTT, NNT, BRD2, TXNIP, TOB1, DSC2, CDH1, ADAMTS1, COL12A1, LPP, AQP3, CPS1, DNMT3A, GBP1, AQP1, ASIP, SMAD2, IFNG, SERTAD1, APCDD1, SLC7A11, COL6A3, NME2, CDKN2D, PMAIP1, KLF12, TNFRSF10A, LRBA, STC2, AHR, PHLDA2, ATG9A, MDM2, RPL21, SCD, RRN3, SOD1, RARB, CLP1, GMDS, FOXK2, GPX8, PCNA, LIF, CRY1, MMP7, MAPK6, IGF1, NKX3-2, PHKB, PMEL, ANTXR1, TBC1D5, ID4, CCNB1, CDKN1A, RAB11A, WNT5A, PDSS2, PIGC, LYN, TNFSF10, CAST, NUPR1, THBS1, DVL1, USP9X, ITPR2, ICOSLG, SERPINB10, KRT71, ACTB, GJA5, RFESD, HIVEP2, NDRG1, IL6, CDC34, ADIPOQ, PKN2, IL10, NFKB1, CCL5, H2AZ1, KIF20A, GPX3, TNS1, OAS2, ITGB3, ABCD3, SETDB1, MARK2, HSPH1, COX4I1, GEM, RARG, RER1, IFI6, TRPV1, EVPL, GPX1, XRCC1, IFI30, ATP2C1, SIRT1, ATP6V1C1, MPZ, GPS2, DNMT1, FKBP5, SELENOW, SEPTIN2, RPS28, GDNF, CRADD, TAF10, NOP14, APBB2, ARHGDIA, CSTPP1, HIF1A, NCCRP1, MAP3K14, ITGB7, ATF1, USP10, TRAIP, MYCBP, RAC1, GEMIN2, E4F1, RRS1, MMP3, AQP9, TRIAP1, ERC1, RXRA, CSF2, CORT, SMAD4, ABCE1, LSS, WNT1, EFNA3, PRODH, ZNF532, NFX1, PCYT1A, IFNB1, CCL7, RAD23B, NOTCH4, NINJ1, NGFR, IVL, RIGI, KIT, OR2AK2, NFE2L2, WWOX, OSR2, ERCC5, ELK3, GPR143, GTF2H4, SLC35A5, IL13, UBE2V1, CAPN3, S100A7, ATF4, HMOX1, COX5A, PTGS1, KIF23, MANF, AICDA, IL1B, DYM, MMP11, ITGA2B, TNR, GADD45B, UTS2, MMP1, CYCS, SFI1, KITLG, MRE11, ARB2A, TSC22D3, IL1RAP, BZW1, EXOC4, OR51B5, HMGA2, NXF1, CXCL8, TCP1, FGF7, KRT2, CDC37, SCFD2, VRK2, CAMKMT, AIFM1, DNMT3B, SOD2, SERGEF, SERPINB8, CTNNBL1, RPS20, DOT1L, SNRPF, TXNRD1, SIPA1, TNFRSF10C, STK39, COX8A, FAM110B, GNAT2, CAMK2D, CCNE1, IER3, PIR, KRT19, HAT1, CASP1, TAGLN, COL16A1, GMFB, ANXA2, FARS2, PARP16, QTMAN, KDM7A, PIK3C3, ADCYAP1, TRIP6, EPB41L2, COL5A1, MSN, DOCK1, HSPA6, CTSL, PRDX2, PPARG, BABAM2, FBN1, PDGFA, GAL, GUCY2D, BDKRB1, CAT, IL20, ARPC4, KCNC4, PIGH, PPIB, CASP3, H2AC18, RPS5, ZNF263, FASN, PITPNA, PEX7, ITGA7, GPRC5A, FDXR, EDNRB, VEGFA, PAQR6, DEFB4A, MRPL49, TLR4, IFNA21, SPARC, FAS, COX6A1, FAF1, DNAJB1, PPP2R3A, IER2, PSMA6, CCL3, TFEC, SLC30A9, SBF2, RARA, VEGFC, IFI16, SPG7, ACAN, GPER1, MAPK14, CEBPD, MT1G, TGFB2, ARPC1B, MYH10, CCR6, IL15, PTPN4, SPTLC2, SERPINB13, FLT3, HNRNPM, UGCG, KANK1, JUN, TOMM20, EEF1D, LCE1F, VIPR2, SMO, KRT6B, PLK1, FUBP1, CTBP2, SCAF8, BTG2, ACTR3, TJP1, MMP8, PUM1, H2AX, S100A4, ELOA, EIF4H, ENDOG, PPP1R8, SAMD9, VTN, PLCL1, HSD11B1, PCDH12, PSMA3, CASP10, STX8, RPS4Y1, FSTL3, POLR2L, TNF, ST3GAL4, PMPCA, GSTK1, ZFP36, POLH, VPS13B, ROCK1, ELP4, BECN1, TET2, MCOLN3, BMERB1, SSTR5, RELA, SERPINB2, RFTN1, PGF, TGM1, PTPRF, PNLIPRP3, IL1A, EGR1, TSC22D1, XYLT1, EGFR, UBE3A, TMEM117, EGR3, HSD11B2, SMYD3, GBE1, ROBO1, TRAF3, ALDH1A2, NGF, NNAT, LAMA2, LTBR, MMP14, RPS25, BMP3, ABCB10, DCT, DSG1, PICALM, SLC4A7, DYNLL1, ISCU, LUC7L2, ATXN2, WTAP, DHODH, CASK, ATG10, CLIP1, COL1A1, CAB39, FAM135A, SND1, CCR5, GJA1, PTTG1, MITF, TLR3, CSNK1G2, DDX10, MMP13, MORF4L2, CCT8, TNFSF9, PRDX3, DST, CCNI, CD163, BUB1, HNRNPA2B1, KLK7, NUDT16, TIMP3, CDK5, CDH8, RASGRP1, SAMD4A, COX6C, NUBPL, KRT13, CTNNB1, MAFF, MLANA, CIART, CCL2, DIRAS3, BUB1B, XRCC4, H2AC6, OAS1, FLG, SH3PXD2B, RPS23, EFNB1, CXCL5, VEGFB, E2F5, ITPKA, ADK, DAPK1, KRT14, OGDH, XPC, SLC2A13, FGFR2, SAT1, ACAA2, IGFBP6, RPL6, ATG7, NR3C1, SRI, GBP5, GADD45A, MYO1D, CXCL3, COMMD10, RRM2B, RSRP1, GTF2F2, DPM1, COL7A1, CASP9, IFIT2, TET1, ACACA, DCN, AP3B1, ATP6V0B, ARTN, DSP, SLC39A14, BTK, TBL1X, CENPF, JARID2, COX7A2, ELN, TBC1D9, RPL27A, INHBB, CDC20, NBAS, DDIT3, GRN, CTSH, TXN, MAP1LC3A, FN1, BMPR1A, MNAT1, ARF5, CDK4, CAP1, ACOT7, INPP5A, SNX29, DENND1A, CREB3, CNTN1, COL1A2, DEFB103A, CYP3A7, COMMD1, GBP2, PLIN2, RFC2, TP53BP1, HSPA2, CXCL1, PWP1, FBXL7, XBP1, CASP4, SP3, ITGB5, DDX23, GDF15, NUP188, MARK3, BCL2, MMP17, PSMC2, TUG1, GPX4, ATIC, SOX10, PTAFR, EDN2, COG5, ATF3, IL2, RPLP0, SRSF3, ETS2, CCL20, ULK1, MMP9, PLP2, COL3A1, MX2, IFI27, RGS3, MX1, NFKB2, OR10A4, NOL7, KRT1, RSU1, MAP1LC3B, HGF, HBEGF, TIMP1, LARGE1, MARCKS, CYP4F8, TYRP1, MC1R, CSF2RA, RPL10A, SEC13, CELF2, ESD, ICAM1, EDN1, CDK1, CRY2, ARHGAP31, ULK4, LMNB1, SPINK6, RIPK1, SMAD3, BBS9, ARL15, SEM1, SPRR2E, GBP6, HLCS, PSMA4, PPFIBP2, CXCL2, TRIM9, TP53I3, CD9, FTH1, COL8A1, MKNK1, SCMH1, IL1R1, SAMD9L, HSF1, HTR6, NPIPB3, TTC28, IL7, PLK2, CRHR2, RPS9, DHCR24, RBBP8, TAP1, TNFRSF1A, ECHS1, ISG15, CCR2, KRT10, IL4, CDKN2A, FTO, CD99, ACVR1, CDKAL1, UBC, STK3, ANO4, CYTH1, SOS1, SSTR4, RUBCN, NCAM1, HSPA1B, TLE1, NTRK1, COL11A1, NQO1, DBI, SAP30, TNFAIP3, CCDC86, TP53, ESPL1, ODC1, NME1, TANK, SMOX, WDR7, RNF4, ATP5MC3, NR4A1, SSTR3, IL12A, H2BC21, SORT1, COX5B, TAOK3, SEPTIN7, TET3, SERPINH1, NAMPT, RRAD, HSPA1A, GABPB2, ACVR1C, CXCR2, ADM, PRMT5, ACTR2, CLOCK, CCNL1, MMP2, GCLC, COL13A1, AARS1, FNDC3B, KIF4A, CEMIP, COX7B, GABPA, BAX, CLEC2A, HSPB1, CDC42EP3, ABI2, SMAD7, BMP2, AEBP1, HNRNPLL, TBC1D31, TMEM88, ANO10, DIS3L2, ATG3, RNASE7, KRT17, ASNS, SUCLG2, PTGS2, TYR, PTOV1, IFIT3, DTD1, OR10A5, POLR2B, NOS2, GSTP1, ATP6AP1

Column: ao4c06708_si_001.xlsx-S8-Unnamed_1
Genes (977): BDNF, PSMD6, FOXO3, APP, SNRPF, DNMT3A, PSMD4, RPL26L1, RPL6, VAV2, UTP4, UBE2C, RAD23B, HAT1, UQCRFS1, ARF6, PSMB5, CENPF, SNRPD1, FLNA, FN1, NOB1, RRP9, PAK3, RPL36A-HNRNPH2, PNO1, FBN1, LAMA2, RXRA, MT-CO3, ACVR1, POLR2I, PSMB10, TOPBP1, MMP3, TLN1, PA2G4, PTPN13, HSPA5, SAP18, ADRM1, COMMD1, RPS21, MKNK1, CRK, H4C2, ITGB4, NDC80, STAT5A, IQGAP1, MMP13, RRN3, GLI3, MYH10, RPL23A, PCNA, NR4A1, NOP14, LRP1, POLR2K, RPL37A, COX7A2, CDC25A, EIF3K, H2AC6, TNF, CXCR1, SFN, MAPK8, PIK3R1, UTP15, FLT4, RPL15, RPSA, YWHAH, PSMC2, GSK3B, CDK6, NTRK1, GTF2E1, CACNA1D, RPL31, CASP2, NR3C1, TANK, ADAMTS2, RUNX2, MAP3K1, TGFB1, SQSTM1, GABARAP, UTRN, RPL10L, PRKAA1, AXIN1, PSMB7, RPL36, H4C14, BYSL, POLR1A, BIRC5, ADAMTS3, RPA1, H4C9, UBC, HSPB1, IGFBP3, FCF1, NCOA2, RPS2, FAS, RPL38, SMAD6, PRKACA, HSPA2, PRC1, EPHB2, AHR, PSMA7, EIF4A1, IRF7, AP3B1, H3-4, PML, CCT8, HSPA8, WDR46, BAG3, PSMA6, RRS1, CCNA1, GNAI3, MTOR, SRC, KIF20A, PUM3, RPS29, IMP3, NUP205, RPS13, RPL9, RPL36A, SMO, CSNK2A1, NCOA3, PDCD11, DDX47, PSMA4, POLR2J, AKT1, ACVR2A, HSP90AA1, TAB3, POLR2L, H2AC18, SMURF2, RPL24, RPS27A, BTRC, ATG5, CLOCK, DNMT1, ETS2, RPS23, RPL10, DDX49, RPS3A, CDC25C, SNRPD2, ANXA2, ATG3, PRMT5, CDH1, TRADD, EPHA2, ATG16L1, HNF4A, RGS3, PLCG2, IL4, H2AC20, ITGA2B, ARF5, COL1A2, DSC2, PPP1CB, CASP6, TRIM28, COL5A1, NEDD4L, PLK1, RFC2, AURKA, MAPK14, ITGA1, DHX9, HSPA9, DOT1L, VCP, RASGRP1, SNRPG, RPS11, CCNH, HDAC3, CUL1, EZH2, UBE2N, H2AC1, PRKCA, HRAS, EIF4G1, COX4I1, RXRG, CTNNA1, TOMM20, KIF23, IGF1, WNT1, TAF10, SMAD3, CASP4, SEC13, PAK2, COL7A1, WIPI2, MCL1, PLG, TRRAP, GRN, IL1B, CDKN1A, BCL2, EIF3E, CASK, COL3A1, IKBKB, SOD1, ACVR2B, PSMC6, MDC1, YY1, COXFA4, RBL1, MCM5, UTP18, COX6C, GTF2H4, YWHAB, SUMO2, DAXX, DNAJB1, PSME1, TPR, ITGA6, UBE2A, NOC4L, ATP6AP1, PPIB, NHERF1, SERPINE1, ITGB5, PSMD7, EXO1, CHEK2, UCHL5, CASP3, EHMT2, PSMD9, ARPC4, H4C6, RPS6, SHC1, CBL, PRKACB, ATP5PD, EGF, CREBBP, MAP3K7, NUP133, H4C3, MAPK1, XRCC6, BAZ1B, RPL13A, POLR1E, MRPL49, ARRB1, DOCK4, CHD4, RBBP7, H4C1, NUP93, YES1, JARID2, RAB11A, NDUFA5, ISCU, ELOB, SMAD2, PSMD1, MOV10, TNS1, KAT5, UQCRB, CTBP1, GNAI1, TRAF1, NCOR2, ATG10, EIF6, E2F1, RPL3L, RRP7A, TTK, CSNK1G2, RPL30, PSMB9, EP300, CENPE, PWP2, PRKCI, CHUK, RIPK2, H2AC12, ITGB1, UBE2I, TBL3, CDC20, STAT3, IL1RAP, CCNB1, RPS27L, UBTF, CTBP2, THBS1, NFKBIB, NFATC3, TAP1, CASP9, POLR2C, RPL28, RHOA, COL11A1, ETF1, PSMA3, HSF1, BUB1, POLH, CSF2RA, GPX1, EEF1B2, HNRNPA2B1, CYLD, RPS25, BCL2L11, ARHGDIA, TP53BP1, NCAPG, KAT2B, H4C8, RIOK2, BMPR2, PSMD14, TNFAIP3, RPLP2, FOXP3, POLR2B, SKP2, MMP2, RPS3, AURKB, RAP1B, KRAS, CXCR4, SMAD4, ILK, GEMIN2, GTF2E2, RPL7A, TRAF3, BIRC2, PIAS1, ATF3, RPL5, RPS8, POLR1H, SERBP1, DDX10, STK11, KDR, BMP2, WDR43, ICAM1, TP73, BRCA1, CDC6, APEX1, CRKL, NME1, ITGA5, PSEN2, RNF4, PGF, CCT4, NCOA1, EGFR, GTF2B, RPL22L1, H2BC13, HDAC2, KDM6B, ATG7, NDUFA2, PSMD2, RPS20, BAG4, BCL2L1, MX2, TGFB3, ITPR2, PSMB1, POLR2D, RAC1, PPARG, SOS1, INCENP, PARD3, PIAS3, ACTA1, EEF2, COL1A1, H2AZ1, SMAD7, BMP1, EIF1AX, PSMB8, RPL39L, PARP1, HSPA6, RB1, UBA52, PPP2CA, WAS, SP3, PTPN6, NCOR1, H2BC5, E2F4, ESPL1, STK3, SETDB1, H2AC7, PSMA2, RPL18A, UTP11, BAG2, GPX8, RPL27A, NOTCH4, DNMT3B, IRAK1, LCK, PSMC4, PTPN4, RAP1A, MT-CO1, CFLAR, ACTR2, MEF2C, CDK9, UBE2D1, FOXO4, H2AC25, RPL37, RPS9, DSP, UBB, ERCC1, EIF3B, ITSN1, ITGB7, NGFR, GRB2, RCL1, SAP30, SEPTIN7, H2AJ, PDGFRB, DVL3, TGFBR2, ATF2, CASP1, YWHAZ, MRE11, BRCA2, EFNB1, RPL29, FOXK2, TFDP1, UBE2D3, ITGA2, ITGAV, MMP9, RPL34, BID, KIF11, PSMB11, BUB1B, EEF1G, RPS4X, ATR, RPL10A, KIF15, STAT5B, PLEC, GNAI2, RPLP1, MCM4, RPL26, TBL1XR1, CYCS, TXN, XPC, CCNA2, WASL, EIF1, MITF, ITGA7, UTP20, KMT5A, RBBP4, HBS1L, TLR3, ATF4, RAD51C, EIF3F, PMPCA, RSU1, RPS15A, EIF2S3, HSPA1B, RPL19, CYTH1, BECN1, AKT2, TLE1, GTPBP4, RPL27, H4C12, BABAM2, SNU13, DYNLL1, MMP14, PTPN1, ARRB2, NGF, DVL2, DUSP1, CCND3, CDK2, RALA, MMP7, ERCC3, ASPM, H3C1, RPL14, FZR1, BCL6, SMC1A, AR, XBP1, BTF3, EIF3I, EGR1, SMURF1, JUND, ITGA8, STAT1, FBL, RNASEL, SCMH1, EIF3M, PSME2, LUC7L2, EIF3H, CAB39, HSPH1, MARK3, GLI1, UQCRC2, NOS2, ABCE1, RPL32, MAD2L1, BAX, UQCRQ, FOSB, JAK2, GADD45B, RPL8, RPS16, ITGB6, PTPN2, MYD88, GNAT2, PPARGC1A, PTK2, SOX10, IMP4, TAB1, EZR, DDX23, SYK, CAT, RBL2, SMC4, LTBR, EMG1, CREB1, PPP1CA, HCK, CSNK1D, H4C11, CFTR, WDR36, MAPK3, TBP, CCND2, NUP107, MAPK6, TNC, ATP5F1A, IFIT3, RARA, NFKB1, RPS28, TLL1, PXN, GTF2H1, COX5B, HSD11B1, COX7A2L, PPP5C, EIF5B, CYC1, CDKN1B, LMNB1, UQCR10, MMP1, MAX, PSMC5, SMC3, NUP98, EIF3A, VTN, UBE2L6, KIT, GTF2H2, RBBP8, BMS1, ATG9A, PSMA8, UBE2D2, DHX37, KRR1, H4C13, H2AZ2, TP53, RPS12, PLAT, PSMB6, MAP1LC3B, MRPS9, EIF3C, TIMP1, CARM1, FAU, NOL6, SNRPD3, RANBP2, CTNNB1, NUP54, PIK3C3, CXCL8, TRAF6, CAV1, PSMD12, ANLN, SEC61A1, RXRB, MAP1LC3A, CASP10, SKP1, ULK1, ABL1, HEATR1, PSME3, PSMB4, RARB, UTP3, SIRT1, CDK8, PPP2R3A, TNFSF10, RPL7, PRKCZ, STIP1, TAB2, HNRNPM, CDK7, BCAR1, RPS19, CD9, PELO, PSMA5, EIF3J, MCM2, FZD2, IFIT1, NUP214, ERC1, CAMK2D, FLT1, CRCP, EIF2S1, EIF3G, PSMB2, RPL39, SDC1, RPL13, MAP3K14, ACTR3, IL1R1, SMARCA4, CDKN2A, PSMD10, GABARAPL1, FOS, RPL18, SIN3A, PRKDC, SUMO1, GJA1, RACK1, SMAD9, NOP58, PSME4, TLR4, H2BC1, BIRC3, CCNE1, MCM7, GTF2F2, ELN, TGFB2, SRSF3, NBN, RAF1, TRAF2, LUM, PTTG1, H4C4, ESR1, AKT3, IL12B, ATP6V1C1, PSMD3, SNAI1, ABI1, PMAIP1, BMPR1A, FBXW7, FGF7, CDK3, TNFRSF1A, XIAP, HDAC1, EIF3D, RIPK1, RPL22, FASN, OGDH, NXF1, H2BC12, PRDX2, RPL12, UQCRC1, MRPS7, GADD45A, ITGB3, RND3, RPL4, WDR75, SGO1, SMC2, COX8A, KLF5, TRIP6, OASL, CDC42, NFE2L2, SORT1, COMMD10, RPS15, KAT2A, ROCK1, FKBP5, RARG, TIMP3, CREB3, DOCK1, H2AC14, MPHOSPH10, DSG1, PSMD13, CEBPD, NTRK2, RELA, LTV1, PTEN, RAE1, BARD1, MAPK11, JUN, H2AX, HSP90AB1, DNAJC2, FADD, CALM1, FGR, BLM, H2AC21, FEN1, NME2, RPS18, PSMD11, NFKBIA, TSR1, IFIT2, CXCR2, CEBPB, RPL17-C18orf32, TNFRSF10A, CTTN, RIOK1, GNL2, RPL36AL, INHBB, RPS26, CHD3, IL2, MDM2, EIF2S2, CDC37, MAPT, HMGB1, PIK3CA, TJP1, LYN, RPS24, MT-CO2, EEF1A1, H4C15, JAK1, PPP1R8, RPL23, GABARAPL2, CCR2, RPL21, ROCK2, SP1, ABI2, COX6A1, RPL35, UBE2V1, EIF4G3, CCR5, MYH9, UTP14A, HGF, DCN, XRCC1, COX7C, POLR2G, OAS2, ACVR1C, RPS14, VDAC1, IRS1, COX5A, FOXO1, KIF4A, RSL24D1, JUNB, DVL1, ATM, CASP8, RPA2, FGFR2, HNRNPD, CCND1, FLT3, MRPL17, PIAS4, WDR3, CRY1, PAK1, RAD50, PSMA1, RAD51, ATP5MC3, H2BC21, TCP1, CENPA, RPL3, UQCRH, ARID4B, XPO1, UTP6, TOP1, MSN, HSPA1A, GPC1, MNAT1, EHMT1, RPS5, EEF1D, MAPK9, SDHB, COPS5, DCAF13, WDR31, CDK4, ERBB4, NOP56, CCNB2, PPP2CB, STUB1, PLCG1, HDAC6, TBK1, CSNK1E, PTPN11, RNF31, RPL11, KIF2C, WNT5A, NFKB2, HSPA4, H2BC6, GAB1, ITGA4, GLI2, PPARA, FOXM1, CCNT2, CDK1, EXOSC10, CCNT1, CCL2, NUP188, TLL2, CEBPA, PSMC1, SMAD1, PSMD8, HIF1A, FYN, EXOC4, CDC34, DIS3L2, UTP14C, RPLP0, ITGA3, TIMP2, MET, NRAS

Column: ao4c06708_si_001.xlsx-S8-Unnamed_2
Genes (954): NEDD4L, UQCRC2, PSMB3, NRAS, IRAK1, AR, ACAN, SFN, ITPR2, PTPN6, RPL26, ITGB7, BCL6, NCOA2, PRDX2, YWHAB, ELN, TCEA1, CDK1, MMP9, HMGB1, H4C8, SMURF2, ROBO1, CEBPB, ARHGDIA, CCR5, ABL1, CXCL8, HGF, PSMA1, NOL6, EIF3M, CCNB1, ITSN1, HDAC6, CD44, VAV2, RPL36A-HNRNPH2, DAXX, TSC22D3, XRCC4, STAT5B, CDC6, NME1, CASP1, SEC13, AKT2, RPS21, NFKBIB, FN1, HSPA6, CENPA, GLI2, EZH2, CHEK2, ATG10, CCT4, ITGA5, H2AX, POLR2B, PRC1, ABCE1, JAK1, S100A4, KIF15, RAP1A, SEPTIN2, COX7A2, CDK9, SMAD9, BMP1, KIFC1, KAT2B, PLCG2, NUP62, RPL36A, PSMC6, CXCR4, GNB1, TBK1, CDK7, RPS27A, SYK, IL1R1, FOS, CYC1, H2BC3, IL10, RPS29, MORF4L2, PPARA, RPS5, POLR1A, FZD2, KIT, POLR1B, RPS8, ATP5F1A, KIF23, TRAF2, LAMA2, DDX10, MT-CO2, H2AJ, KIF20A, H2AC1, NFATC3, LRP1, GABARAPL1, POLR2E, COMMD1, IKBKB, CCNB2, NXF1, MDM2, SETDB1, UTP11, MRE11, BAG3, EIF4G3, DOCK4, E2F1, CTBP1, PSMD10, UBE2D3, TRAF3, RPS4X, PPARGC1A, HCK, DCC, MOV10, PPARG, TBL3, RPL10, RNASEL, CCNH, MAP1LC3B, GTF2H5, MAPK8, CCNE1, WDR46, UQCRH, PPP2CA, MRPL17, UTP15, CYTH1, ETS1, CFLAR, JUND, TANK, SUCLG2, PLK1, BTF3, HEATR1, RPL21, H2AC20, SMC4, CRY2, H3C1, SDC1, H2BC21, ERBB4, XPO1, FLT4, H2BC6, INCENP, SMAD1, H2AB1, STAT3, CASP9, EGR1, TSR1, PSMC1, HSPA1A, FOXO1, CASP4, RPL24, RPS14, EIF2S2, UTP4, HNRNPD, PGF, PTGES3, ITGAV, CUL1, XPC, GTF2A1, ANXA2, RPL17-C18orf32, COX7A2L, RPL36, RBBP8, CCR2, CDC42, STIP1, BID, SHC1, RPL13A, CCNC, PSMB5, EEF1A1, ESPL1, CRK, JARID2, ANLN, PSMB11, PSMD13, PSMB7, COPS5, H2BC13, NOP56, ASPM, UBB, FOXO4, KDR, WWTR1, PSMB10, H2BC5, MARK2, EIF3B, CDK6, ARPC4, PAK3, MT-CO1, ACVR1, H2AZ1, CSNK1G2, COX5A, POLH, RSRC1, PAK1, RPS28, ACACA, ATG5, BMP2, RARA, H2AZ2, COX7C, NR3C1, SNRPE, COX4I1, BABAM2, ARF6, CDK5, BAG4, DYNLL1, FEN1, NTRK1, SRC, PSMC5, PSMB2, HSPA2, EIF1, GSK3B, PSMA2, RAC1, RPL4, RRP7A, SORT1, RPL28, COL1A1, MMP1, IL1RAP, RPL22L1, THBS1, NME2, CD9, CDC25A, SNRNP70, FAS, NCOA3, HSPA4, PSMD9, TGFB1, RNF31, ITGA4, PLEC, STRAP, PXN, NCOR2, UQCRHL, PSMA4, CDH1, UBE2D2, ITGA8, EIF1AX, ATP6V1C1, TXN, BMPR2, UQCRB, PMAIP1, IFIT1, SUMO1, MYH10, MCL1, NFKB1, CDKN2A, EIF6, TFDP1, NUP98, COL5A1, NAMPT, UBE2V1, CDKN2D, POLR2G, RIOK1, SMC1A, EIF3H, RPS26, RXRG, SNRPD1, RPL34, LTV1, RPL37A, PSMD11, CTNNB1, DDIT3, H4C5, CENPE, RPL39, POLR2J, EEF1D, H4C2, MAPK14, TAB2, IRS1, KAT2A, PSME2, GNAI1, ARRB2, BECN1, SDHB, GPX8, GNAI3, ITGA2B, RPS9, BCAN, COL7A1, GLI1, VTN, PPP1CB, CEBPA, PBK, CYCS, BAG2, CENPF, RXRB, RPL6, WAS, JUN, PSMB8, PSMB9, ATM, ABI2, CASP2, IFIT2, ITGA2, ITGB3, PTPN1, PSMB4, EHMT1, MNAT1, NOTCH4, DCAF13, TPT1, NUMB, CCT8, WIPI2, HSP90AA1, MSN, NR4A1, TNF, ATG7, TIMP3, GJA1, H2AC6, EEF2, RIPK1, SEPTIN7, CARM1, RPL29, H2AC21, PIK3C3, UBC, FKBP5, TOMM20, COX8A, RANBP2, TBP, TOP1, PTPN11, ATG12, EDNRB, DOCK1, GPX1, POLR2D, PSEN2, CALM1, CDK3, UCHL5, SERBP1, ATG4B, PSMD4, RPL10A, SNRPF, CEBPD, H2AC14, CSNK1E, RAD51, H2BC1, TP53BP1, XIAP, UBE2I, APP, TAF10, FCF1, SKP2, RPLP1, OASL, SNRPG, TPR, ATP6V0B, MAD2L1, HNF4A, BUB1B, ATR, UBE2D1, PTEN, PRKAA1, BRCA2, TGFB2, H2AC18, NFE2L2, RPS13, PSMD7, MMP7, CDK4, YY1, RPL7, NUP37, ATG16L1, TET2, STAT5A, UQCRQ, APAF1, WNT5A, SMAD4, RPS20, GNL2, PARP1, CCND2, RPL7A, WDR36, KLF5, PRKDC, TRAF1, NGF, DHX9, NTRK2, NDUFA5, HRAS, MAPK6, MYD88, RB1, POLR2F, TTK, UBE2C, MCM5, H4C12, UQCRFS1, GTF2F1, ETF1, ACTR3, PIAS3, BMPR1B, ARRB1, FGFR2, E2F5, ATF3, H3-4, ACVR2B, GTPBP4, EGF, SOD2, H4C14, HSF1, BCL2L1, MYO5B, EP300, NUP133, MET, FOXO3, SIN3A, GTF2B, CDC20, PARD3, EEF1G, EIF3F, MAPK11, UBE2N, ETS2, NDC80, RAP1B, PUM3, CTTN, RIPK2, MAP3K1, FZR1, PTPN13, SNRPD2, TIMP2, ERCC3, RPL22, FOSB, H4C3, SMC3, UTRN, AKT1, MRPL49, GABARAP, ARPC1B, TGFBR2, PSMC3, HSPB1, TLL2, NOS2, HSP90AB1, PPP1R8, MAP2K6, PLG, RAF1, HDAC1, POLR1H, EMG1, ADRM1, ATG9A, MTOR, NSA2, RPL13, DVL3, CASP8, AURKB, HSPA8, TGFB3, TP53, PHB2, ITGA1, VEGFA, HSD11B1, MCM3, MX2, H3-7, HMGA2, PSMD14, GLI3, CREBBP, CXCR2, TRAF6, CASP6, AP3B1, PSMB6, PTK2, PTPRF, RPS10-NUDT3, IQGAP1, FGF7, JUP, RAD51C, HSPH1, SUMO2, BIRC5, WDR31, KAT5, STAT1, TLE1, SMAD2, BCL2, TXNRD1, PSMB1, KIF2C, EXOC4, RELA, PIK3R1, COX5B, SMAD6, CDC37, GTF2H4, XRCC6, NOP14, SMARCA4, ACTR2, RAB11A, GTF2E1, TLN1, ABI1, MMP13, SEM1, ESR1, CTBP2, AKT3, KRAS, ITGA6, BMS1, UTP14C, H4C9, MAPK3, RPL5, PTTG1, MAP1LC3A, GPC1, EEF1B2, SMAD7, BCL2L11, MAP2K4, MCM7, DHX37, STK3, RPS18, CCNT2, RPA1, EIF4A1, RARG, RRS1, NFKB2, SKP1, FOXP3, RPS2, EFNA3, PSMD3, RBL1, PSMD2, MKNK1, MMP3, RPL27, EIF3A, BTRC, WWOX, ROCK2, RPL30, FYN, MCM4, IL4, TOP2A, RPL3, GTF2A2, COL11A1, PSME4, RPS15, RBBP7, EIF4G1, PSMD6, RACGAP1, MAP3K7, PSMA5, E2F4, RPS24, GTF2F2, HSPA5, RPL38, USP10, MT-CO3, H2BC12, KIF4A, ITGB6, PML, SOS1, CYLD, SMO, SRSF3, ADAMTS14, RPS25, EHMT2, SMC2, GRB2, CDK8, UBTF, CASP3, RACK1, MAP2K7, RPSA, RPL23A, RPS10, BLM, SQSTM1, TBL1XR1, PSMD12, PPP1CA, FAU, HAT1, PIK3CA, FGR, PIAS4, PDCD11, NOC4L, PCNA, TLR4, EIF3L, MAPT, RPL10L, COL3A1, INHBB, EXO1, RPS27L, EPHB2, TNFAIP3, RPL23, CCNT1, DVL1, H4C1, PSMD1, UBE2A, CDC25C, IL6, RNF4, H2BC17, PMPCA, H4C15, FAF1, BCAR1, MX1, MEF2C, GTF2H2, PRKCI, LUC7L2, H2BC11, RPL36AL, GSTP1, IGFBP3, WDR75, UQCR10, CSF2RA, TJP1, TNFRSF1A, EPHA2, CAV1, CASP10, ERCC2, PSMA3, SMAD3, CLOCK, WDR3, IKBKG, NUP188, KMT5A, PSME1, CREB1, RPL14, RCL1, RPL9, BAX, RUNX2, HIF1A, PRKCZ, DSP, EGFR, UTP14A, STK11, RAE1, WNT1, HDAC3, RPL12, FBN1, H2BC9, ATP5PD, GTF2E2, CREB3, HBS1L, XRCC1, FADD, BTK, EIF4G2, BIRC3, ARF1, COX6C, ISCU, PRKACA, AXIN1, PSMC2, SP1, RPS6, DOT1L, H4C13, CTNNBL1, TP73, RPS15A, TNC, PHF21A, NUP153, RPL18, GADD45A, RGS3, HNRNPM, DNMT3B, CTNND1, PAK2, KIF11, ITGB1, IFIT3, RPL11, FBXW7, BIRC2, CCL5, CHD4, GTF2H1, SMURF1, SP3, NFKBIA, POLR1E, RPL32, H2AC25, LUM, CTNNA1, PTPN2, CHEK1, DNMT1, TLR3, CRCP, HSPA9, DNAJC2, TNFSF10, CRKL, PRKACB, RXRA, GPHN, H2AC7, JUNB, DAPK1, GEMIN2, PSMA8, CLIP1, WDR43, H4C4, CDKN1A, BDNF, MAX, RPL31, LYN, ATF2, GTF2H3, PPP2R3A, DUSP1, HNRNPA2B1, YWHAZ, MMP2, ROCK1, PA2G4, COL1A2, MYC, RASGRP1, CDC27, SMAD5, BRCA1, H2BC14, MAPK9, CSNK2A1, RPP38, DDX23, CCND3, ITGA7, HSPA1B, MARK3, SEC61A1, PSMA6, BMPR1A, RHOA, ILK, LCK, FLNA, TGFBR1, NCAM1, POLR2K, TRADD, NUP214, PSMC4, SERPINE1, RPS19, COXFA4, MAP3K14, FOXM1, RPA2, RPS23, RBBP4, RARB, CCNA2, MDC1, YES1, POLD1, ACTA1, STK39, RBL2, RPS3A, TRRAP, RAD50, UBA52, IMP3, EXOSC10, PSME3, ATF4, MMP14, TAB3, IRF7, H2BC12L, NUP93, ADAMTS3, RPLP0, VCP, ULK1, PICALM, DDX47, CHUK, SAP30, CDK2, POLR2L, SNU13, PSMD8, HDAC2, H2BC15, ITGB5, ATG3, BUB1, ITGB2, TXNIP, TCP1, SAP18, FOXK2, RPLP2, H2AC12, RPL26L1, RPL15, PSMA7, PRKCA, PRMT5, TOPBP1, YAP1, GNAI2, EIF3I, EZR, MITF, PWP1, BAZ1B, RAD23B, H4C11, JAK2, NCOR1, SOD1, ADAMTS2, RPL27A, NCOA1, MCM2, CHD3, ERC1, CSNK1D, EIF3C
